Paper: PMC11541204 (part 1 of 3)
Gene lists read by software from the paper's tables and supplementary files (Rummagene). Names were converted to human gene symbols, whatever the organism studied; row order is not kept.

Column: 41592_2024_2412_MOESM1_ESM.pdf-3-Unnamed_0
Genes (31): TBR1, SHH, SP8, SYN1, SNAI2, FGF10, SPRY4, WNT1, ETV1, FOXG1, BMP4, EMX1, MAP2, NR2F1, FGD6, ETV4, SOX2, LMO4, CBLN2, FGF8, NEUROD6, POU5F1, FEZF2, DCX, DUSP6, PAX3, OTX2, SPRY2, FGFR3, SOX1, BMP2

Column: 41592_2024_2412_MOESM1_ESM.pdf-4-PAX6
Genes (5): NKX2-1, RAX, SIX3, LHX2, TBP

Column: 41592_2024_2412_MOESM4_ESM.xlsx-Sheet1-Gene_name
Genes (212): CDS1, NELL1, PCDH9, SNIP1, NR2F1, LRRC59, SFRP2, POU3F4, SYTL5, DENND2C, GREB1, MIPEP, NEFL, POU3F3, CEBPD, TG, C2orf15, PCDH8, PLCH1, NEUROG2, FOCAD, PLXND1, CNKSR3, DIAPH3, C15orf61, DUSP4, STK32B, XYLT1, KCNK12, HMGB2, CBLN2, FKBP9, SNX16, ABCA1, CDK2AP1, NOX4, FUT8, NEDD9, FABP7, GSTT2, PCCA, STXBP4, SNTG1, DDIT3, CPNE8, PPP1R14C, SMO, FLRT3, EPHA3, WSCD1, LHX2, NR4A2, CPLX3, MATK, BCL11A, YBX3, GRIA3, RXFP1, PHYH, ETV1, GALNT17, ADGRL3, TNFRSF21, FGFR3, DPP7, MAN1C1, STON2, RIMS4, GBE1, SUB1, NRP1, ZBTB18, NR3C2, MACROH2A2, GRIN2C, LAMP5, DPP10, FNDC11, ZNF185, ZIC3, GLI3, GABRG1, PENK, NR2F2, RBP1, TLK1, PRKCA, OPCML, SYNM, SNX10, ADCY8, PLXNA4, SNAI2, RBKS, ASIC2, PTPRG, DOP1B, XK, ZNF365, SOX11, SPINT2, NEUROD1, PDE11A, SORCS3, MEIS2, GAS1, YES1, CDCA7L, TBC1D1, CNTNAP5, LRRTM4, CMC2, ZNF462, IL11RA, LRRC7, ROBO2, ROBO1, PPARGC1A, DECR1, PCDH18, SEMA5B, PCOLCE2, ANOS1, ADAMTS16, FZD4, RUBCNL, DUSP6, S100A16, DYRK2, GSTO1, EPHA7, MAN2A2, EPHA5, ECHDC2, NTRK2, DOK5, ZNF114, FJX1, ADAMTS14, KIRREL3, CDH13, CLDN1, NLGN1, LURAP1L, PCDH7, SORCS1, AKNAD1, SUPT3H, TENM4, MCTP1, CADM1, PALMD, TSEN15, PLPP4, SLC35F2, LDB2, PBX3, NES, MEGF11, FOXP1, CLMP, NFIB, TENM1, FOXO3, CDH11, LMO1, ACVR1, CDH9, BMP2, MBOAT1, WNT3, SULF1, S100A13, TMEM254, NEUROG1, GCFC2, GSTO2, TAFA1, SPHK1, LHFPL6, OPRL1, PRSS23, EDIL3, PLXDC1, LIX1, DMRTC1, CTNNA2, DERA, FZD9, RXRG, CTNNA1, ECI1, SLF1, ADGRL2, MDK, SLC60A1, PTER, PLIN2, PROM1, HACD1, FGFR2, VSTM2L, PMP22, PTX3, ZNF35, XAGE1B, CDH6, UST, TGFB3, FHL2, FAM184A, CYP26A1

Column: 41592_2024_2412_MOESM5_ESM.xlsx-SFig9a_polCA_ROSTRAL-NAME; 41592_2024_2412_MOESM5_ESM.xlsx-Sf9a_CTRL_ROSTRAL-NAME; 41592_2024_2412_MOESM5_ESM.xlsx-Sf12a_MUT_ROSTRAL-NAME
Genes (116): GAS1, FLRT3, DECR1, DERA, SPHK1, TENM1, FZD4, MDK, STXBP4, ADAMTS16, SYNM, ADCY8, PHYH, BMP2, MIPEP, CNKSR3, NEUROG1, POU3F4, YES1, FZD9, RBKS, SYTL5, GRIN2C, FKBP9, PPP1R14C, ZIC3, MAN1C1, WNT3, NTN4, DPP7, PMP22, GREB1, TBC1D1, FAM184A, TG, SFRP2, PTGR3, STK32B, GBE1, CTNNA1, PROM1, NOX4, PCDH18, PPFIBP2, IL11RA, NEDD9, SUB1, SEMA5B, CYP26A1, DIAPH3, ADCY2, MEIS2, TNFRSF21, SLC35F2, COL5A2, MBOAT1, HMGB2, IL7, CLDN1, PRKG1, PCDH8, ROBO1, ZNF114, GSTO1, SULF1, NES, ADAMTS14, LRRC59, CBLN2, FHL2, DUSP6, PRSS23, NRP1, PTX3, DENND2C, GLI3, POU3F3, S100A13, RXRG, DPF3, TOX, POU3F2, CDH6, CEBPD, CDCA7L, SMO, CDK2AP1, SNAI2, NEUROD1, SUPT3H, ETV1, MACROH2A2, AKR1B1, PLXDC1, UST, RBP1, DDIT3, VSTM2L, PLIN2, DUSP4, S100A16, MAP3K5, TGFB3, CPNE8, PCCA, TSEN15, MEGF11, DNALI1, PTER, FABP7, NEUROG2, RXFP1, ABCA1, PLCH1, CDH11, LDB2

Column: 41592_2024_2412_MOESM5_ESM.xlsx-Sf9b_polCA_CAUDAL-NAME; 41592_2024_2412_MOESM5_ESM.xlsx-Sf9b_CTRL_CAUDAL-NAME; 41592_2024_2412_MOESM5_ESM.xlsx-Sf12b_MUT_CAUDAL-NAME
Genes (90): AUTS2, NELL1, KCNK12, NR4A2, ACVR1, CNTNAP5, SNIP1, FUT8, OPRL1, ROBO2, FOXO3, LRRC7, PLXND1, XK, PCDH9, ZNF365, CTNNA2, LRRTM4, PENK, MCTP1, PRKCA, MATK, SNX16, FOXP1, NPY, DPP10, EPHA5, CADM1, NR2F2, FGFR3, PPARGC1A, GSTO2, CDS1, NFIB, PLSCR3, NTNG2, PCOLCE2, ZNF35, EPHA3, PLEKHH2, SOX11, EDIL3, GRIA3, ECHDC2, TAFA1, PCDH7, EPHA7, FGFR2, FJX1, PLXNA4, GABRG1, NTRK2, NCAM2, PTPRG, ZNF185, ZNF462, DYRK2, PBX3, CDH13, XYLT1, PALMD, NR2F1, GALT, NEFL, BCL11A, SORCS3, LHX2, RIMS4, SNX10, SORCS1, LMO1, LIX1, C2orf15, C15orf61, OPCML, CDH9, NLGN1, MAN2A2, TENM4, KIRREL3, SPINT2, ZBTB18, AMOTL2, DOK5, STON2, TLK1, WSCD1, SNTG1, NR3C2, CSAD

Column: 41592_2024_2412_MOESM7_ESM.xlsx-Sourc_Data_SI_Fig_11a-gene_id; 41592_2024_2412_MOESM7_ESM.xlsx-Sourc_Data_SI_Fig_11a-gene_name
Genes (112): TCEAL3, ZNF717, GTPBP2, THBS4, COL19A1, BPNT1, IDS, ZNF439, C1orf56, ZNF501, NT5E, TJP3, CHL1, PCDHA4, RYR1, NR5A1, UBR3, LMX1B, ABCC6, ASIC2, ATP6AP2, RSPO1, ZDHHC9, SYT2, IL13RA2, ATE1, SRPX2, TMEM52B, KCNT1, CCKAR, IL7R, RINL, GPNMB, PKIB, IRAK4, FBXO32, FAS, M1AP, CCDC68, ASB8, OCRL, DAPK2, GNA14, LIPH, AMIGO2, GIPR, SH3BP1, BRICD5, RGS22, SP6, PROCR, DUOX1, ANKRD9, HBD, PSMD5, CEMIP, DNMT3A, ZNF829, RGPD1, CRYZ, RGPD8, RAX, DAW1, WNT3A, SLC39A13, SPINK5, NLRP2, FOS, NRDE2, SHQ1, TYW3, ESD, CDCP1, PYROXD2, SMIM43, NR5A2, PASK, SIX6, ZDHHC14, PCDHA8, TP53, CDH1, ZNF681, AMT, CEBPZOS, MORF4L2, MX1, SCN8A, TCEAL5, ADAMTS16, THUMPD3, MZT2A, TDP1, UTP14A, ANKRD10, PRICKLE4, SEC31B, PCDHA6, GDF7, AMDHD1, PRTFDC1, NDFIP2, GEMIN8, ATP6V1B1, GFAP, ZNF667, NDUFB8, ZNF248, BCL2, FAM221A, SEL1L3, PRR18

Column: 41592_2024_2412_MOESM7_ESM.xlsx-SourceData_SI_Fig_11b-gene_id; 41592_2024_2412_MOESM7_ESM.xlsx-SourceData_SI_Fig_11b-gene_name
Genes (58): CDCP1, SLFN12, SLC26A7, DRD4, PCDHA6, IL13RA2, PKIB, COMT, LRP2, LIM2, CRYZ, ZNF736, NT5E, THBS4, SIX6, HBD, ABCC3, CEBPZOS, ADRA1A, TUBA4B, GNA14, ZNF454, ZNF726, LMX1B, CCKAR, IRAK4, RAX, SPINK5, LPAR3, RGS22, ZNF471, ECHDC3, AMIGO2, TYW3, SLC5A12, ZNF439, GFAP, ZNF667, PCDHA8, SMIM43, MX1, TNFAIP6, SP6, NOS2, PSMD5, ASIC2, SYT2, SEL1L3, ZNF501, PCDHA11, PUS7L, GDF7, KLHL4, RSPO1, NR5A1, WNT3A, PCDHA4, TCEAL5

Column: 41592_2024_2412_MOESM8_ESM.xlsx-Sheet1-names
Genes (1169): DNAH5, DNAJC22, GRIK3, CDH6, ESCO2, CFAP53, SPA17, CFAP206, DNAI7, CFAP43, SLC26A7, PSRC1, ERICH2, TROAP, ASPA, LRP2, COL20A1, CCNA2, HOATZ, MATR3, GAS2, CDC25C, TTLL10, DDC, AURKB, GXYLT2, GRM8, NRXN1, PRRX1, UGT2B7, PVALB, LDB3, ARSJ, FOXL2, SGO1, CFI, SYT4, FAM89A, DDR2, RIIAD1, MAL2, PDK4, DNAH9, KIFC1, MCIDAS, FXYD1, MROH9, MAD2L1, GRM5, MSX1, FMO3, ABCA4, VEGFD, ADARB2, IQGAP3, POC1A, SEMA5A, MEOX2, EN2, TMOD1, TMEM229B, RASL12, PIERCE1, CFAP107, KNL1, EGFL6, INSC, SEMA3B, DIPK1C, PMEL, SPEF2, LGALS1, TP73, CCNO, CDC20, SMC4, CFAP221, HSD17B2, MPZ, PLCXD3, SFRP2, SLCO1C1, AK8, HDC, NUPR1, DLX6, SLC39A12, HTR7, PMP2, TFF3, BBOF1, KANK4, CROCC2, CLDN14, STOML3, ABCD2, COL3A1, SLC7A8, WNT4, ZNHIT2, CLXN, SMIM35, CLDN3, TMEM100, NUF2, ARHGEF39, TWIST1, KCNJ5, CENPM, GNRH1, WLS, DMKN, ULK4, KCTD8, ASF1B, OTX2, LRRC73, PACRG, PITX2, ADAM12, DEPDC1B, GFRA3, ALCAM, SPATA22, SAPCD2, SULF1, SRRM4, ATOH7, MGAT4C, ESPL1, FLRT2, WWTR1, PYCARD, ARPP21, DNAI3, CXCL14, RTKN2, TRIM38, KCNE4, INCENP, CD248, CCDC13, TBR1, IL33, SULT1E1, CDKN3, TEX26, TMEM176B, BCHE, CLEC19A, CAVIN1, RBFOX1, DNAI1, MYB, GHRH, TMEM176A, ARHGAP11A, MXRA8, SEMA3C, RAX, EMCN, CDCA2, ST18, TPPP3, TRH, COL24A1, PRKCD, ANKRD66, TNFAIP6, SMIM5, IGFBP6, DRC3, MTTP, MATN1, GRIK2, PLAT, RAP1GAP, ENKUR, ART3, MFAP4, AFAP1L2, PRSS35, BIRC5, FAM107A, NHSL2, DNAAF4, ALX1, CENPK, EBF1, C8orf34, DLC1, TBX18, UGT8, C5AR1, SLC32A1, FAM178B, SPAG5, NDC80, LPL, DYNLRB2, CYRIA, ARHGAP24, PCP4, TBX22, ALX3, CIMIP5, COL5A3, SNTB1, COLEC12, TTC29, TPX2, OTP, PCED1B, ETS1, CDH11, CCDC74A, KCNJ10, SEMA5B, SAMD15, FOXP2, PLAAT1, DRC7, NKX2-2, POLQ, RIBC2, SYNPR, MYBL1, H2AC11, BACE2, GPC5, TFPI, CYP4X1, ZEB2, MASP1, SAMD3, CNTNAP5, SVEP1, TES, AMBN, MOXD1, ARHGAP15, PTGIS, COL8A2, CNP, GOLGA7B, DNAH10, CACNG5, MORN5, MMP17, HYDIN, HTR2C, KCNJ2, HOPX, STARD13, SNAI2, EBF2, SHCBP1, PARPBP, MIA, H2AC12, RASGEF1C, TNS2, PTN, LAMA4, AJAP1, CHSY3, BAIAP3, CNTN6, CLMP, MGP, LHX9, KANK2, SKA3, POU2F2, CACNA1G, NCAPH, RHOC, DCT, MAPK15, DCN, ANXA2, SH3TC2, CFAP47, FBXO32, AGTR1, RSPH1, NOSTRIN, POU4F1, SPEF1, STARD8, VWA3A, LRRC26, GRIA4, GLRA3, LGI1, NETO1, ECEL1, COL6A6, F2RL2, RLBP1, LGR4, NFKBIZ, CDK18, MDH1B, FGFR2, LAMC1, SLC22A3, STOM, FBXO5, NUSAP1, S100A11, AHRR, HSPA6, CALB1, AIMP2, COLGALT2, ADAMTS17, CPED1, SPACA9, INHBA, KCNS3, CCSER1, BUB1, RASGRF2, MYO16, ENDOD1, NID1, CALML4, LAPTM5, IL5RA, IL10RA, ADAMTS5, CREG2, PDGFRA, F5, MEOX1, CFAP57, NEUROD6, SLC24A3, ONECUT2, LRRC10B, SMIM24, TGFBR3, OLFML1, HJURP, APOD, GDF7, NHLH1, ST8SIA5, CD79B, EHD2, DAPL1, CLSPN, MORN2, MINAR2, OSR1, NEK10, PODN, KATNAL2, GABRA2, IL16, IGFBP7, BCO1, CTNNA2, TBX20, PTH2, HEYL, NEUROD1, P2RX6, DNAAF1, DYNLT4, MME, SNED1, CCDC85A, NEUROD2, NGFR, PDGFRL, LKAAEAR1, SOX10, OLFML2A, CRB1, ATP6V1B1, CDCA3, OLIG1, TBX15, C7orf57, ALDH1A3, TMEM163, C14orf39, GATA3, HMX1, RUMY4, THBS2, NBL1, PSENEN, BRIP1, PAX6, PTTG1, CLEC4A, DYDC2, S100A10, TPBG, TAGLN2, PCSK2, CFAP276, CLDN19, CHD5, KLF2, PLEKHG3, EMILIN1, HS3ST3B1, NHLH2, COL19A1, SLC15A2, TSNAXIP1, DNAH12, GALNT12, H2AC14, ADARB1, OSR2, ASB9, CDH19, CTXND1, TGFB3, MAB21L2, CENPA, LST1, RSPH10B, DOC2B, TENM1, NEFL, KCNE5, CFAP119, FXYD5, FRMPD2, STING1, SPAG1, MELK, CAPSL, NR4A2, ENPP2, RSPO2, TP63, H3C2, NRN1, CFAP46, ERMN, ANO1, PLK1, OCA2, TRIM67, RAB31, COL1A1, FOXN4, COL16A1, EDN3, ZNF474, ABCB11, IGFBPL1, FOXD3, TMEM231, LRRC9, DNAAF6, CENPU, RUMY2, KDR, ADGRG6, SRPX2, MYBL2, C1orf198, HAS2, SCML4, PPP1R14C, TNN, CCDC39, KIF11, IRAG2, PITPNM1, CCDC60, FRMD6, FABP6, LRRC17, IFITM3, C11orf97, DGKG, FBN2, CCDC170, CNPY1, LMO2, SNCG, GBX2, ITGA8, COL6A3, CA2, GREM1, RNASE1, SIX6, PRDM8, DLEC1, PLCG2, ROBO1, COL12A1, POSTN, RASGEF1B, SHOX, CGN, PRR11, THSD7A, NEIL3, AFAP1L1, HKDC1, TNFRSF11B, C16orf46, DNAAF11, KRT8, TRPV4, ACTG2, GRID2, HMMR, TENM3, COL5A1, MYOCD, DNALI1, VAX2, HPSE2, UBE2T, FBLN2, TGFBI, BUB1B-PAK6, NUP62CL, NPY1R, CLDN5, ARMC3, UBXN10, FMO1, DCX, MEIG1, ZNF487, VSTM2A, GABRG2, HGF, C6orf118, CCNB1, AURKA, DIRAS2, LGI4, FAM216B, ADGRA2, SCN7A, H2AX, SPAG17, CCNB2, HIC1, TGFA, SLC4A5, DIAPH3, HSPE1-MOB4, CLDN1, ALX4, FOXC2, CFAP263, FOXJ1, CYTL1, RBM47, BGN, SPAG4, NRXN3, COL13A1, SLC17A7, SPAG8, HCN1, GTSE1, IGFBP3, TNNC1, PKMYT1, CDK2AP2, RHOJ, CFAP299, CD44, NME5, CEP55, KLHL35, TSPAN19, RAB36, TGFBR2, ZSCAN1, PAX8, H2AC16, DMRT3, KCNC2, TRIL, CENPF, RSPH4A, CCDC157, PPIL6, ASB18, OGN, CFAP73, PAMR1, CFAP70, PDZRN3, FIBIN, LMX1A, H3C7, ALDH1A2, SMKR1, CABP7, SPAG6, E2F7, SAXO2, TFAP2A, MYT1L, GRIA2, TTLL9, CFAP298, FOXC1, BNC2, GSTA3, MUC12, CYP1B1, CFAP157, EPSTI1, SH3PXD2A, GPA33, GAP43, RASGRF1, H2BC13, RPH3A, RHOH, CD9, TLR4, CLRN1, ANKRD55, GAD2, SLC7A2, CRIP1, PTGS2, KCNH7, SIX1, PAX3, H2BC17, KIF18B, FSTL5, P2RX3, CDC20B, DOCK10, NCAPG, RBMS3, GMNC, RIPPLY3, TACC3, PGM5, RRM2, CFAP52, ADGB, KIAA1755, FXYD3, CRYM, SPHKAP, COL25A1, TMEM204, CFH, GJA4, FGF10, CERKL, TK1, FZD5, TSGA10, CRABP1, RHBDF1, E2F2, CREB3L1, DAGLA, CALCRL, PTH1R, SACK1D, MCAM, BMPER, GAS2L3, KIF23, NCKAP5, NRSN1, SASH1, SPP1, KIF18A, GABRA4, MKI67, ARHGAP11B, KIF4A, NRG1, ARTN, NR5A2, RXRG, GPR17, LRRIQ1, ATP10B, SERPINI2, OPRM1, ID4, SCIN, NID2, WNT8B, WNT11, RORB, H1-5, SPMIP6, DRC1, ARPC1B, FOLR1, CFAP45, SST, FOXM1, FOXG1, C22orf15, PALMD, GREM2, TFEC, CFAP144, FAM78B, COL5A2, PRSS12, C5orf46, NIBAN1, LMNTD1, SYK, VSX2, RAB3IL1, HMGB2, DRC12, KAZALD1, SYT10, KIF6, TAC1, GGT5, DNAH7, ROPN1L, GSX2, NFIA, CA10, CPLX4, IFT22, PLP1, SHOX2, ADAM33, ITPR3, CPNE4, P2RX7, CDON, CAPS2, TMEM119, EDNRB, LECT2, PIH1D2, CENPE, MXD3, FOXB1, SMOC1, CFAP69, ZBBX, DLX1, AKAP14, PLD1, CCBE1, LUM, KIF24, SAMHD1, IL15, LGALS3, DAW1, TRIP13, EN1, STMN2, CKS1B, FAM43A, HOMER2, ZMYND10, PTGDR, CFAP126, GAD1, AMIGO2, TAFA4, FAM81B, CLEC4F, MEGF10, MARVELD2, S100B, CFAP74, SLITRK6, OAS2, BMP3, LANCL3, ERICH5, MARCHF11, SERTM1, DLX2, GAL, CKAP2, CFAP61, CFAP77, CFAP90, LRP1B, LAMC3, CIMIP6, DLX5, SLC4A10, H4C9, PIMREG, PLAC9, FRZB, IL1RAP, ERG, DNAI2, LRRC46, SLC6A11, SLC15A3, OLFML3, COBL, INSYN2B, NEFM, COL1A2, FHDC1, RSPO1, PAX5, SKA1, PCSK1, CIMAP3, FOXI3, DST, CENPI, CHADL, GLIS1, SPC25, WDR93, NKX6-2, CEBPD, PCLAF, GDF10, FAR2, SCARA5, SGO2, VWA5B1, STMND1, FANK1, CTNNA3, MEF2C, C1orf115, MEIS1, BARX1, PIF1, EGF, ISLR, STX3, TLL1, COL6A2, SLITRK2, GLB1L, PRR29, DEPDC1, DENND2C, SPC24, TAFA3, FYB2, CETN2, BMP5, TP53AIP1, ANLN, EFCAB12, SCN4B, NCAM2, CA4, L1TD1, WDR49, LRTOMT, LPCAT2, TENT5A, FGF19, MARCHF10, GPRIN3, RBFOX3, POLR3G, COL2A1, PRRX2, CDKN2C, THRB, ITGA4, DOCK2, EOMES, KIF20A, TMCO4, CNR1, GSC, NSG2, RARB, ENPP6, HSPA1A, TEKT1, ROPN1B, BMPR1B, SLC51B, LIMS2, KCNJ13, APOLD1, CDCA5, MATN2, FABP7, NEUROD4, SHC4, FLI1, OSCP1, CALB2, COL4A1, ITM2A, PPM1J, CNTN2, MXRA5, PEAR1, ADCYAP1, H2AC13, SPATA17, GRM3, NPY5R, CFAP184, IRS4, SNX22, VGLL3, PMP22, PI15, CDH1, LAMA2, ZWINT, DKK2, COL4A6, BUB1B, FANCD2, ADRA1B, CACNA2D1, GASK1B, PTGS1, DRC9, MCM10, HTR1E, SYT7, CNGB1, CYP1A1, AHR, UBE2C, KRT18, TMEM92, CDCA8, CFAP210, PRC1, ITIH5, ICAM5, GUCY2F, DNAH6, CCNA1, COL14A1, ST8SIA3, INSM1, HSBP1L1, HSPA12B, RALYL, NR2E1, SERTAD4, RACGAP1, SOCS2, ABCA8, GRM2, ITGB3, SIX3, KIF15, CFAP100, FOXD2, CFAP54, MAL, APELA, GJD2, UNCX, GJC3, PTCHD1, H2AC17, STK10, ECT2, GPR149, GZMA, PRPH, ISL1, JPH1, PRELP, FGL2, ACAN, INA, GPC3, MT3, SYNPO, ONECUT1, ARX, PRIMA1, LIM2, CENPH, SPATA18, CNTN4, SIX2, EGFLAM, CFAP95, RPE65, TH, GCNT1, C10orf90, PAX2, AZGP1, SLC17A6, RUMY3, MAN1A1, NEK2, CIT, TMPRSS7, NR3C1, TPM2, CIBAR2, TMEM71, NPPA, TTR, MYL3, RIBC1, PCDH18, KIF9, DRC10, RAD51AP1, HAPLN1, CHST8, ABCG2, GAS7, CFAP97D2, CCN4, TRPM8, COL22A1, MUSK, SPTLC3, CFAP65, RASSF10, ERBB3, TMEM26, EGFR, FOLH1, CCK, ITGA1, TFAP2B, PBK, CAPN6, IQUB, EFCC1, CKS2, CKAP2L, NRK, LRRC71, CFAP99, ABCA6, PLPPR1, SP9, GDNF, LCA5L, CDH13, LOXL4, C8orf48, CIMAP1B, GLT8D2, CLIC6, OSBPL10, WNT3A, DYNLT5, AGBL4, H3C8, SOX6, TTK, AK7, CTSC, KIF19, CCDC178, NR3C2, ABCA9, TWIST2, MMP15, RUBCNL, DCC, PLK4, MDFI, ADAMTS18, UBA7, GON7, PTPRT, TRPM3, TRPM1, JCAD, GABRB1, RDM1, EDNRA, MGARP, LIAT1, LRATD2, CADM2, DERL3, TMC6, LRRC43, CENPN, CDK1, RSPH9, TMEM72, C6orf141, EXO1, OPRK1, BCAN, SAXO4, RAMP1, LENG8, TMEM31, KLF9, DEUP1, CNTN5, TRDN, GATA2, SLC35F1, HORMAD2, GMPR, PAG1, KIF14, EFHC2, DNAH3, SEMA3G, NFATC2, RGS22, XKR4, HS3ST4, NHERF2, DNAAF3, FBLN5, SLC17A8, SYTL3, CRYAB, PLA2G4A, ASAH2, ANXA1, SYNPO2, EPS8L1, PDE1A, MMP2, SPOCK3, UBXN11, KIF2C, PCOLCE, PCDH7, PTX3, FAP, TMEM88, ONECUT3, GFRA2, TOP2A, CYSLTR1, P2RY1, MIS18BP1, PPP1R42, DLGAP5, CIMIP1, PTPRC, ASPM, CABCOCO1, VWA3B, MAP3K19, LHX1

Column: 41592_2024_2412_MOESM9_ESM.xlsx-Sheet1-Gene
Genes (73): MS4A3, AMBN, CYP26C1, CLDN16, SFTPA1, HOXA3, MT1G, CABP2, PAX2, LBX1, PRR35, CCDC185, KRT17, SHISA3, CRABP1, FGB, FGF8, CLEC10A, CLEC4G, NPS, FEZF1, PVALB, HOXB3, HOXC4, NCR1, ZNF705G, FGF19, DLX5, GH1, FEV, HES3, SIX3, INSL3, EMX1, WT1, VAX1, NPFF, CLC, CRHR2, CCDC182, GABRR1, HELT, USH1C, CTSG, PAX5, SIRPD, GATA3, TFAP2D, FGF3, CTSE, HOXA2, GBX2, OLIG3, ECE2, MFSD6L, PAX7, TFAP2B, KLRC4-KLRK1, KRT23, KLK4, MARCO, FOXG1, DMBX1, ATOH1, TYRP1, FEZF2, DBX1, NKX2-1, DLX1, DEFA3, SBSN, PRDM12, TLX3

Column: 41592_2024_2412_MOESM10_ESM.xlsx-Suppl_Data_8a-Unnamed_0; 41592_2024_2412_MOESM10_ESM.xlsx-Suppl_Data_8a-genes
Genes (264): H3-3B, ATP5PF, PFDN5, BANF1, ATP5MC1, KMT2A, CCDC167, NDUFB9, JUND, COXFA4, ARL6IP1, EIF3B, ITGA2, CBX3, E2F1, PHC2, ATP5ME, SUB1, UBE2M, ENY2, CA12, ARL4C, CIAO2B, PTMS, KCNG1, TMX1, BOD1L1, GNAI2, COX7A2, COX6B1, CALR, CDK1, COX6A1, ACTR3B, NPY, NHP2, COX6C, ZNHIT1, CSNK1G2, LHX2, SCRN1, H1-3, S100A13, TMEM14A, S100A6, PPP2R2B, ARL4D, ARPP19, TBCB, BIRC5, ATAD5, HMGN2, MAP4K4, ATP5MG, TTYH1, CALM3, PET100, PPP1CB, HSBP1, AK5, ERH, NDUFS7, COX4I1, TPT1, TMA7, RBP1, H1-5, LSM3, SYT1, COL11A1, STK17A, IQGAP2, H1-1, KLF13, C11orf96, PLCE1, HES5, LAMTOR2, COX8A, PFDN4, SFPQ, TPI1, NT5DC2, GNAS, HMGB2, PSMA4, OST4, CRYBB2, PFN1, VCAN, FAM171A2, SNRPG, EFNB2, BASP1, EEF1A1, BEND7, HNRNPM, SRRM2, TMEM132A, NDUFA3, SNRPD2, SFRP1, PNKD, NASP, TRIM28, HTRA1, SEC61G, SUZ12, CNIH4, ANAPC11, CALM2, SLN, PTMA, MAP2K2, COX5B, SDCBP, NKAIN3, PCLAF, SRP9, VIM, RBX1, METRN, HSPA5, KCNN3, ATP5PO, SPIRE1, UBB, NR2F2, MORF4L1, SERF2, MUC12, PBK, BRD1, CAPZA2, DPY30, TMSB10, EEF1A2, RNASEH2B, UQCRQ, PMEPA1, DRAP1, BTF3, FKBP1A, CRYM, DUSP1, SEPTIN7, H2AC20, THRAP3, ODC1, QKI, MDK, SKP1, IMMP1L, NDUFA11, SYNE2, DCXR, PHPT1, GSTT2B, RNF169, ATP5MJ, SELENOK, DYNLL1, YWHAZ, COA3, HDAC2, CHCHD2, KDM1A, LSM5, AKT1, VSTM2L, RPRM, PRMT2, PPDPF, SOX2, PTTG1, SNRPD1, SEPHS1, LGALS1, PSMC3, GKAP1, APOLD1, MGAT4B, HGF, POLR2F, ATP5F1E, MAZ, STMN1, EEF1D, GPX4, ZEB2, LSM7, CACYBP, CXCL14, NEDD8, HSPB1, KIF26B, GPX1, EDF1, NDUFB10, H2AZ1, YBX1, TRMT112, LAMP5, AFDN, H2AX, ATP5MK, GAPDH, UBE2C, HMGB1, ATP5MF, RARRES2, MICOS10, TMEM158, NDUFA13, NDUFS8, DBI, DYNLT1, ZNF787, BEST1, ZNRF1, NNAT, ID4, EVL, PAXBP1, ECHDC2, PALLD, SET, FJX1, DIPK1C, TLE4, DNAJB1, H1-4, PTPRZ1, FABP7, ANKRD11, AK1, FGFR3, LAPTM4A, MYL6, ELOB, NUSAP1, TBCA, CALM1, FTH1, TOP2A, S100A16, CUTA, H1-2, PSMB6, UQCR10, NUDT1, ACTB, EIF4E, FABP5, NR2F1, C1QL1, NMT1, FTL, POMP, ENC1, CYP26A1, ARHGAP21, AP2B1, SRP14

Column: 41592_2024_2412_MOESM10_ESM.xlsx-Suppl_Data_8b-Unnamed_0; 41592_2024_2412_MOESM10_ESM.xlsx-Suppl_Data_8b-genes
Genes (247): PPP1R14B, DIPK1C, RALYL, PLCE1, COX6A1, SPARCL1, CST3, CLU, ATP5F1E, PSAT1, SYT1, MT1E, CISD1, CCND2, JUND, SCRG1, PFN2, DMRTA2, LHX2, SLC35F1, ITGA2, UBE2S, VCAN, NT5DC2, GATM, ODC1, BRI3, CXCR4, HTRA1, MAZ, GNAS, NEDD4L, NEDD8, TNC, SERF2, TMA7, DYNC1I2, PEA15, COXFA4, LAPTM4B, SET, ZFHX4, MAPT, MSTN, BASP1, MT2A, RBX1, SAMD4A, MORF4L1, HSBP1, TMEM107, COX4I1, SEPTIN7, PNN, GPC1, B2M, SRP9, IGFBP2, EIF1, FZD3, CD38, MYL6, SRP14, RTN4, SOD1, SEPTIN11, PHIP, COX6B1, SUB1, AKT1, STMN1, ATP5MC3, HINT1, FAM171A2, WSCD1, CBX4, CBX3, CSRP2, DNAJB1, NKAIN3, VIM, SOX4, CALM2, NDUFB9, TOMM20, RARRES2, KMT2A, COX5B, S100A6, ZNHIT1, HES5, GADD45B, SRRM2, HSPE1, BOD1L1, C1QL1, AK1, SYNE1, GSTP1, NR2F1, NFIL3, TLE4, HNRNPR, ALDOC, LSM3, TPT1, PMEPA1, ITM2B, COL11A1, NR2F2, GNAI2, S100A16, CCDC167, HNRNPD, ARL4C, HOPX, UBE2M, PRMT2, TMEM158, DUT, GRAMD2B, SPIRE1, MAFG, DUSP1, DAD1, IGFBP5, ATP5PO, CD81, SYNE2, NRARP, GAPDH, ATP5ME, CHST9, TRAPPC1, POLR2L, H3-3B, PAXBP1, AFDN, VAMP5, POMP, FGFR3, SKP1, SFPQ, EFNB2, CFAP276, HES6, ATP5PF, RACK1, CCDC80, GPM6A, PTMS, BCAN, FJX1, HMGN3, LAMP5, TRIM28, C11orf96, ANKRD11, TMEM132A, AP2B1, ARHGAP21, CRYM, KHDRBS1, SPAG9, STAT3, RBP1, CA3, PLEKHB1, PCLAF, APOE, RYK, UBL5, COX7A2, HGF, LGALS1, EOMES, HSPB1, TTYH1, TPPP3, ANGPT1, TMSB10, COMMD6, NTM, NDUFB1, ACTR3B, DYNLL1, MACF1, YWHAE, UBB, SEC62, SCRN1, SELENOK, CD24, COX6C, ANXA1, QKI, SFRP1, NDUFA13, ZNF787, PALLD, MT1X, KLF13, PTPRZ1, H2AZ1, DYNLT1, HSPA5, NRG1, EIF3B, FXYD1, H2BC21, ARPP19, SMIM30, MAP2K2, S100A13, LRATD2, ARL6IP1, ERH, TRIM24, CAMK2N1, AQP4, ZEB2, LIMA1, FEZF2, FABP5, PPP1CB, ACTB, FGF7, JAM3, DBI, DPYSL2, CCNI, EEF1A1, TMEM14A, IL33, EMID1, EIF4B, PHPT1, RNF169, KCNG1, CEBPD, MLLT11, NPY, CTSH, DCT, NEDD9, NR2F6, BRK1

Column: 41592_2024_2412_MOESM10_ESM.xlsx-Suppl_Data_8c-Unnamed_0; 41592_2024_2412_MOESM10_ESM.xlsx-Suppl_Data_8c-genes
Genes (491): HERC3, TLE1, PTPRO, SOD1, HS6ST3, SYNE2, JUNB, DUT, PRKAR2B, TGIF1, SINHCAF, DEPP1, UFC1, ARHGAP18, FAM3C, SYNDIG1, MOK, TMEM200C, MAL2, BLOC1S4, POMP, CALM1, SLBP, FZD3, VSTM2B, RUNX1T1, FABP3, SKP1, CNN3, UQCRFS1, CMBL, CADM1, ARL6IP1, PITHD1, NEDD9, EID1, NEUROD6, PISD, DCTPP1, MLEC, COX5A, STK32B, NCOA2, ARL2, F2R, GSTO1, SLC1A3, CAV1, ZNF423, PHPT1, P4HTM, SSU72, PEBP1, COL9A3, EXOC6, RASL10A, ARL5A, SDK1, LMO4, GRM7, HPCAL1, NENF, LMO3, ST3GAL1, TTC3, NEUROD1, ADCY2, PDE4DIP, PAG1, BAZ1A, B3GAT1, GSTM3, CAMK4, CHCHD2, CNTN4, CCDC144A, ZNF462, NEDD8, PRELID3A, ACTR3B, DRAP1, EEF1B2, KLHDC2, SLN, CWF19L2, TERF2IP, GUCY1A2, EIF3L, GNG5, AP3S1, ARL6IP5, TCEA2, NMB, EZR, DPYD, LAMTOR4, NNAT, MRAS, CCKBR, CDC42BPA, PTGES2, NKAIN2, FNBP1, TAX1BP3, CDH8, METTL9, SNTG1, LHFPL6, BACH1, LDB2, SNRPA, MSRB2, RPRM, IL7, SH3GL3, BIN1, TENM4, PCDH9, NDUFV2, GNG4, MCRIP2, FDPS, TRAK1, DCLK3, NHP2, ETFB, KCNJ6, SCN3A, EIF4B, ST6GALNAC5, ERI3, PSMB5, COX7A2L, VIM, SELENOW, SPTBN1, NDN, NDUFS3, CLSTN1, VAMP2, LRRTM1, SNN, MACROH2A2, BCL2, UCHL1, MATCAP2, GOLIM4, BRK1, EEF1A1, FUS, ADD3, UBE2V2, PTN, SERPINE2, GNAL, HS3ST5, PTPRZ1, YWHAB, TPI1, SPINT1, THOC7, CAPZA2, RNF175, ATP5MC1, NTF3, PPFIA2, SAMD5, INHBA, POU3F3, IGSF21, SLC35B4, GRIA4, PRDX2, ASCL1, CUTA, CMC2, NREP, REC8, AKAP7, SEMA3E, CALN1, TLK1, HIGD2A, CLUL1, NDUFAF3, NR2F2, COA3, CISD2, PHLDA1, STMN1, DUSP1, PRDX5, UBE2E3, CBLN2, KCNQ5, PAK5, FGF14, PARK7, ZNF608, EPHA3, INPP1, SRPK2, FRZB, RBBP4, DPP7, NEUROG2, SCN2A, HSBP1, ARPC5, COPRS, PPFIBP1, FTL, CHD5, DTNB, FBXO2, GOLGA7B, CDC42, ATP2B1, MYO16, HAS2, TMEFF2, CELF4, SDCBP, QDPR, SEC11C, DCTN3, GRIP2, DPY30, JUN, LHX2, C1QBP, FAM81A, PLXNA2, SPATC1L, SOX9, ARL3, GRID2, NECTIN3, RNF182, AKT3, PRSS23, FSCN1, NUDT1, CCND2, CCDC90B, RHEB, COMMD1, HNRNPA0, NFIA, TLE4, LRRC3B, SMARCD1, SORBS2, FAM13A, NAV3, CXXC4, KIF26B, ACAT2, ATP6V0B, PKIG, SCOC, CFAP90, MASP1, POLE4, CENPX, ZEB2, CBLB, KRT10, IGFBP2, APEX1, DUSP4, CIAO2B, TMOD1, KLC1, RUNDC3A, APLP1, CSRP2, EPS15, MPPED1, XKR4, MPC2, SYT4, AK1, G3BP1, STUB1, EIF5, DSCAML1, TSTD1, SPOCK1, NFIX, DIAPH3, PDLIM2, CYP26A1, NDFIP1, GNAZ, NR4A2, DLX5, SNX22, TCF12, PIGX, LMO1, CLTB, FNDC4, AK6, CCDC167, RBIS, CACNA2D1, HRAS, HMGN2, CHCHD10, KRAS, RBX1, RASSF2, DEF8, TMEM59L, SPRY1, KRT31, SLIT1, NEFM, GCSH, ZNF706, PROM1, TNR, TRIM2, B3GNT2, SLC8A1, ST3GAL6, STRADB, GNAS, CTNNBL1, NECAB1, NRN1, CNRIP1, OLFM1, PODXL2, DYNC1I1, THBS1, VCAN, MTCH1, SF3A2, HAGH, MZT1, FUT8, SVIP, FKBP1A, SH3BP5, IER2, COTL1, MYL12B, HSP90AA1, GFRA2, MDGA1, GAP43, LYSMD2, STXBP6, SMAP1, CHN2, GRP, SRM, RTN4, SCN3B, RUNDC3B, HES6, ELMOD1, COMTD1, ARF5, ELAPOR1, MAP6D1, RFK, GSTA4, FSTL5, FKBP1B, COX7A1, RAB2A, HNRNPA1, GNG3, PSMB6, SEMA3C, ACTN2, ROBO2, DYNLL1, PNMA1, RAD23B, FGF12, SLA, PPA2, KRT19, RNF187, C14orf132, CPNE8, PPDPF, CYC1, SRSF9, PXMP2, BAG1, NPY, FBXW7, SS18L2, AURKAIP1, SMARCD3, C1orf122, CALM2, RAB11B, RSPO3, NSD3, EZH2, BID, GPX4, DEAF1, SNX7, ZBTB18, RBFOX2, FAM217B, HIVEP2, CNIH3, COL9A2, PCDH10, TMEM59, DBI, SCG2, MYRIP, NOP53, RASL11B, GAS2L3, GRIK1, KIF5C, TMSB10, NAP1L5, BOD1, PBX1, GPR22, PPP1R15A, NR2F1, PPP1R14C, NRP1, TSPAN5, GFY, SEC61G, VSTM2L, SRI, NSMF, CA10, SLC1A6, GRIN2B, EBPL, DGUOK, COX4I1, CNTN1, TSHZ3, OPTN, ATP1B1, GPRIN3, PTOV1, CNN2, GGCT, KLHDC8A, RACK1, CUX1, CD200, ARHGDIG, YWHAH, TLCD3B, SLC17A6, STMN2, UBB, LUZP2, AP2S1, YBX3, ANK3, AK4, TCF4, MLLT11, RCAN1, DPYSL2, TEAD2, EPHA7, ARPC2, DCXR, PCBD1, CHMP1B, SHISA9, TENM2, SPIRE1, RCAN2, ATP8A2, PSIP1, NIPBL, EIF3H, CTNND1, IMPDH2, PFDN5

Column: 41592_2024_2412_MOESM11_ESM.xlsx-a_Cycling_proximal_vs_distal-Unnamed_0; 41592_2024_2412_MOESM11_ESM.xlsx-a_Cycling_proximal_vs_distal-genes
Genes (576): LGR5, ELFN1, NFKBIE, NDNF, RHOH, CHRDL1, ETV1, RASD1, ATP2B2, NR5A2, PCSK2, MUC12, FAP, RANBP3L, ALDH1A2, IRX4, ST6GAL2, EPCIP, ZFPM2, CD96, FBXO32, VSX1, ONECUT2, ENDOD1, ABCA10, FGF1, GRM3, SLC9C2, PLPPR1, ACSBG1, PCDH15, SCN1A, CCDC144A, BICRA, DACH2, HEY1, RASGRP1, TNFRSF19, MYBL1, ITGA4, RUBCNL, HLA-B, ISLR2, CREB5, PAQR7, LHX9, OTX1, PTPRN2, BICDL1, FREM1, NID2, C2orf72, ADAMTS19, GFRA1, NFIB, ADAMTS12, TSPAN7, SGSM1, IL17RD, ALCAM, F11R, LAMA3, TFPI, PNPLA3, NFIA, CAMK2N1, MASP1, NEFL, ALKAL2, FOXG1, IRX1, STAT6, SCRG1, TENM2, ONECUT1, TES, TFAP2B, LITAF, INSYN2B, NTN1, PLP2, STMN2, SLC24A2, LHX2, NETO1, LMO1, GNGT1, PPP2R2B, RELL2, PCDH19, AKNAD1, PIP5K1B, NDST3, BRINP3, SLC35D2, CTNNA3, TRIM71, CHST15, ADRA2A, RBM24, TAFA4, PXDC1, RTKN, HECW1, SEL1L3, TFF3, FOXN4, JAKMIP1, PRSS23, FGF8, AMBN, GRIA4, PTX3, ADGRA1, MYOF, CCDC80, TRIM67, RNF220, MT1G, AHRR, SEZ6, ANO2, TMEM132C, NHSL2, SLC10A4, PCK2, THY1, EBF1, ZBTB42, ATP10B, GJA4, USH1C, LASP1NB, SHISA2, GAP43, AGTR1, IL33, MGAT4C, GABRB2, CHST9, GDF15, LGALS1, GXYLT2, FHDC1, KCNS3, CA12, APELA, LDLRAP1, INPP4B, CCDC175, GPX3, RASGEF1C, LGR4, RIPOR2, PLP1, CFAP45, CSMD3, INHBB, IFI44L, RYR3, PRMT8, TNIK, CPNE5, SIDT1, IGDCC3, NTRK3, SCN3A, EBF3, RNASE4, SAMD4A, EMX2, CDH23, IGSF8, FZD5, TBX2, MT1X, SLFN12, GBX2, BRINP2, PVALB, FST, GRHL1, ADGRL4, WNT8B, TMEM88, VXN, ZNF671, TOX2, NPAS2, BEND6, ARAP2, SYNDIG1, CDC42EP3, IGFBP5, FEZF2, TGFB1I1, LIN28A, CP, PAX3, ADCYAP1R1, PYY, LRRC3B, ANXA1, CDK18, VGF, GMNC, IL1RAPL1, TSPAN5, MTCL1, PKNOX2, SLC8A3, SERPINI2, CPNE4, AGBL1, KCNQ5, CLDN11, MMP2, CD70, TENM4, EPHA7, BTNL9, PAX7, TFAP2C, NRP2, COL14A1, GABRA3, TRPC6, CNGA3, MLC1, BDNF, EN2, FIGNL2, MMD2, HOPX, SCN9A, B3GAT2, EPB41L4A, NDST4, AVPR1A, SLC9C1, IL1RAPL2, TMEM132B, SLC24A4, HOXA3, CDH12, RIC3, OLIG1, PCDHB11, NKX2-2, FGFR3, SLC47A1, HOXB5, NKX6-1, RAB31, WFIKKN1, DOCK2, PALM2AKAP2, NXPH1, BCL11A, CDH6, ESPN, EMX1, LRRN3, FLI1, S100A11, FOXB1, COL24A1, COL9A3, SPARCL1, PLIN5, MLN, TBX10, SULF2, PLPP7, GNG11, EVA1B, ENPP2, ST18, ICA1, CNPY1, ADGRG6, SCN5A, RBMS1, PRSS48, ST8SIA3, RGS6, HMGA2, PSD, ST6GALNAC5, TENT5A, DKK1, GNB3, KCNIP3, GNRH1, EPHA5, GALNTL6, SPRY4, NRG1, DUSP4, DPF3, FUT9, NRL, NOTCH4, SLC7A11, EYA1, CACNA1E, FLRT2, STAC2, HES2, TRNP1, ETV4, GREB1L, PROX1, NEUROG2, SLC4A4, TMEM54, PEX5L, SYNJ2, SSUH2, SHISA3, MLIP, THSD7B, DUSP8, HESX1, FOXD1, TMTC1, ARHGAP20, MINAR2, DLX1, SLC25A48, PCDH11X, PTPRT, CYP26A1, DOK6, GLDN, NRP1, CABCOCO1, ABTB2, MTTP, MINAR1, MAP7, COL2A1, RUNX1, BCHE, CPB2, PLA2G2C, OCA2, EML6, KCNQ3, TEX26, MT1F, NEFH, ZBTB46, GBE1, PDIA5, ABCA5, LRGUK, MYADM, TNC, TENM1, P4HA2, PPARGC1B, IGFBP3, EN1, SAMD5, IRX5, GATD3, ITGA3, HDAC9, ZFHX3, CALCRL, UPP1, PDE7B, LEF1, LPAR6, IGFL4, CDON, ACADL, STOX1, DMRTA2, SLC15A1, NR2E1, DUSP6, LZTS1, SLC18A3, SOCS2, SPON1, VAMP5, IFI44, G0S2, KCTD8, OSBPL3, CACNA2D1, KCNJ6, TIMP4, CPT1A, EPS8L1, XYLT1, FOXO1, AFF2, PRRX1, CYB5R2, HEY2, CMTM7, ETS1, EPDR1, MYH7B, TLL1, DMRT3, B3GALT2, EPB41L4B, CADPS, CYP26B1, SLCO1C1, GREB1, SEMA3F, GRM5, LRRTM3, GABRG1, RPH3AL, PDZRN3, FAM184A, TRIL, KCNK5, TMEM163, ASB18, WFS1, DPYD, SNAI2, CXCL14, ARX, BCAS1, LPL, DSEL, FGF17, ITGB5, SLC4A10, ANKS1B, S100A10, RALYL, TPM2, IKZF1, MSX1, CAPN9, TACR3, CRH, STRA6, PAX8, PHLDB2, SOX13, SGCZ, ELN, MAML2, PGBD5, PPFIBP2, GRIN2B, HRH2, SEMA5A, POU3F2, COL4A6, DLX2, SEMA5B, NEUROD4, EEF1A2, VCAM1, GRIN2A, ARHGAP29, JPH1, NTF3, GAS1, CAV1, SYNPR, PDP1, NEUROD1, AJAP1, SPRY2, IAPP, PAX5, RASSF10, SERPINH1, PABPC5, N4BP3, LGI2, TYW3, EBF2, ARHGAP18, CHL1, OLIG3, HOMER3, ACSS1, SYT4, C14orf39, SCG3, SEC14L3, CNR1, HS3ST3A1, RAB27B, OLFM3, ADM, ABCC9, CLUL1, ABLIM1, JAG2, CRYM, UNC5D, PLCB1, NACAD, BAALC, PRKCB, ANK1, TMEM169, HTR2A, CRACDL, WFDC2, PCDH17, SVEP1, CNTNAP3, BCL11B, C1QTNF4, DCT, EVA1A, TAFA1, NAP1L2, TFPI2, ALK, PLCL1, SLITRK6, PPP1R16B, PCDH1, MAP2K3, TSPO, MCTP1, STARD13, DSCAM, SMOC1, NKX6-2, PSD4, DLGAP2, PDE2A, CXCL12, NEURL2, PRDM8, SFTA2, COTL1, IRX2, S100B, IGSF9, CDH7, BGN, FOXP4, NEFM, RGCC, HS3ST3B1, NELL1, HOXA5, LGI4, GNG2, IRX3, TMEM63A, PRTG, CD109, ANO7, DRC11, SP9, OVCH1, GNAL, ECEL1, SPOCK1, HOXB3, SPRY1, NLRX1, RSPO3, EFHD1, ITGA2, THRB, MPPED2

Column: 41592_2024_2412_MOESM11_ESM.xlsx-a_Cycling_medial_vs_distal-Unnamed_0; 41592_2024_2412_MOESM11_ESM.xlsx-a_Cycling_medial_vs_distal-genes
Genes (183): VARS1, NKAIN2, CDH12, IRX3, PARM1, IRX5, SLCO1A2, CSMD3, HECW1, PXN, MFSD2A, HTR2C, GRIA4, UNC5D, LHFPL3, DACH2, TMEM163, IFITM3, RASGEF1B, POLR1B, HEATR5A, TMC7, GRM3, CPOX, RAB11FIP1, MYO3A, KIRREL3, DMRT3, NRN1, TMEM132D, IGFBPL1, UPP1, DGKB, SAMD11, ZBTB38, ADCY2, ATP8A2, SCN1A, ANKRD18B, TSHZ1, PLS3, PHEX, AMBN, PRICKLE2, BAMBI, SULF1, CHST9, LDAF1, ARG2, CGNL1, FLRT2, ISG15, TFPI, SLIT3, NTRK2, PDZRN3, NRG1, RBM47, SIX3, ARFIP2, SEZ6L, PALMD, ADGRG1, TNFRSF21, GRID2, SGK1, FOXP2, PDE2A, FILIP1, FOXG1, PCDH8, ARHGAP10, TLL2, SLC7A11, RBM20, RSPO2, LRRC3B, GABRG3, ANO7, SHTN1, OVCH1, FZD8, CALB1, PLPPR1, HHIP, MYRIP, LMX1A, CHSY3, DCT, CDH6, PRKCB, EGLN3, RHOH, CYP26A1, CCDC80, GAP43, CDH18, H2AC25, CFAP90, FOSB, SPARCL1, DAB2, WFDC2, CLIC6, ENPP2, EARS2, C2, PCDH10, RHOU, LRP1B, EPAS1, IDH3A, CXCL14, ADAMTS19, RADX, NCAN, BRINP3, RSPO1, DVL1, KITLG, LDHA, BMP5, BANP, SYNPR, IAPP, PHF1, MEIS3, MAPK3, DPPA4, COQ8A, KANK4, NELL1, ARHGAP18, PAPPA, TSPO, RHBDL3, NRDE2, IFI6, GLIPR2, TRHDE, RARRES2, TNIK, SYCE3, PDP1, PHF5A, TMTC1, CCDC175, TPBG, KLHL32, SKAP2, KLHDC8A, HOXA3, ARHGAP29, TRH, LRRTM3, PDPN, COXFA4L2, GPC5, TYMP, MOSPD1, PCDH18, RUSF1, KRT18, EYA2, PTPN6, HLA-DRB1, RHOJ, SLC1A2, AHRR, MYOF, KCNH7, GMEB1, PCP4, NTRK3, RASGRP1, SLC66A1, LRRC8A, TTR, AP3B2, EDA, B3GAT2, TRAF6, IGFBP5
